Paper: PMC3155011
Gene lists read by software from the paper's tables and supplementary files (Rummagene). Names were converted to human gene symbols, whatever the organism studied; row order is not kept.

Column: v1.xml-Table_II-Cn_Dn_e
Genes (6): ACKR2 C2 C3 C5 C6 DIO2
